Paper: PMC8240101
Source: Rummagene, which extracts columns of genes from supplementary tables. Genes are given as human symbols even where the study used another organism, and not in the table's order.

Column: mmc1.docx-4-Gene_symbol
Caption: Supplementary data 1
Genes (12): APC, CTBP1, NR4A3, CST7, CTSK, CXCL12, RB1, CXCR4, MTSS1, FAT1, VEGFA, SYK
